Paper: PMC12315878 (part 10 of 13)
Source: Rummagene, which extracts columns of genes from supplementary tables. Genes are given as human symbols even where the study used another organism, and not in the table's order.

Column: Supplemental_Table_S12.xlsx-Random_Subsets-Set_9
Genes (2279): UBA2, GRINA, HSPA1A, PARD3B, RC3H1, PLEKHO1, NCAM2, RETSAT, MRI1, CASKIN1, ACAP3, ABCG5, PPWD1, LAMA1, RHCG, ZNF704, MMP24, ARHGAP39, CHN1, CHEK2, CYP2R1, BMAL2, NEFM, DUSP19, NSMCE4A, PON3, CPSF2, CEP68, RASAL3, SCN1B, MAK, BRD4, VAMP1, ACTN1, CKM, NAA50, NLRP12, DNAJC12, CDH24, LGI1, DOHH, PDE10A, STK25, FMN1, ESYT3, STUB1, DSN1, PATZ1, ZEB1, RAB9A, CIMIP5, RIMKLB, QKI, LIN37, ADAP1, NEURL2, RASL10B, RANBP10, SACS, PACSIN2, ATP6V0E2, RIBC2, GIPC2, VEZF1, PSORS1C1, SPTAN1, GRM1, HEPH, CSNK1G1, FPR3, SCCPDH, HRH1, EI24, DUSP8, RNF112, OS9, RSPH6A, MYBL1, CYP26A1, MSH2, EIF4EBP1, MUC1, INPP5D, SOX4, AURKA, WDSUB1, RGS6, PCSK5, CREB3L1, PARVG, CDK9, NDRG4, ARHGEF37, VWA1, NUP210L, PREX1, ANKRD13B, SYNCRIP, SLC41A1, JKAMP, TMEM51, IFT54, PPP1R16B, NHLRC1, SOX13, PAN3, PPRC1, PREP, HACL2, SLAIN1, STK36, PDIA3, PHF11, SFTPD, ARHGEF10L, VSTM2A, ST7, KLHL2, ATXN7L3, CCDC136, TG, NDP, LIX1, ARFIP2, NEK7, TRPC4, ARHGAP44, IREB2, TTC1, XRCC3, EPCIP, GJB6, SGTA, CHST15, TRIM21, IL12RB1, TDRD5, EML5, TRIM54, CDKL3, COL16A1, INSR, ECD, ZNF783, PDE4C, ANKRD45, DLGAP4, LCP1, ASGR1, ZBTB11, MAP1LC3A, NCALD, IRF7, CCNI, SPEG, VEGFA, ALG13, NMI, FHL3, RHBDD3, RANBP9, ZNF623, CRYM, HECW2, PPP1R9A, FEN1, PEX5, SACK1F, FNBP1L, CD300LF, LRP8, HK2, CCNDBP1, EAF2, TRIM9, TRA2B, CLIC1, KCTD7, SLC7A6, TNFRSF10B, PHLDA1, GXYLT2, NMD3, HP1BP3, ANK3, PTPN18, DOCK4, TMEM229B, STEAP1, BIRC2, AEBP2, PLCH1, DNAI2, TARBP1, KCNH4, SLC17A5, CYP46A1, ADAMTS10, SNUPN, GADD45B, SGK2, ZNF211, SUMF2, WDR6, INPP5A, NRIP2, PAX7, SSBP4, PCGF5, ERP29, APOA1, ERC1, HPS5, POLR3H, MED23, VLDLR, USP46, CPEB2, JAGN1, SERPINF2, PSMC1, ZDHHC12, ITSN1, EDEM3, VPS26A, SCARB2, KNTC1, WIF1, TSPAN1, PPARA, PRAM1, GRIN2B, SPDYE6, SHANK1, FER1L5, CSAD, IL6R, NUFIP2, TLR1, PDCD6IP, CENPA, UPK1B, BCORL1, GPR61, ARRDC1, NTM, RAB3C, AIG1, SNRPE, TXLNG, GALNT13, LIPE, SLC30A10, HMG20B, SLC15A2, CCNB1, RIN1, RFC3, FSHR, GGT7, PKN2, SLC22A3, KCNK10, C5AR1, KCNAB3, DNTTIP1, FXYD7, CBLN4, ATP2C2, SH3RF2, ARRB1, NR3C2, ZSCAN18, SORBS3, SLCO2B1, ATP8B1, MLXIP, RARB, FOXJ2, RAD23A, PRDM2, TIPE1, GOLT1B, MGLL, PIP5K1C, ULK1, ALK, PDLIM3, LRFN2, RAB35, NCF1, SOD3, PDCD6, EPS15L1, CRTAP, CAMK2B, IFNGR2, LMO4, ESRRA, ZMYM2, NPR2, PDZRN3, IRS1, RAB43, ZFYVE1, TRPA1, RALGAPB, UNC5A, AVIL, PPP2R1B, MOB2, STK33, STON2, CCDC78, SHANK2, MAPK13, TMEM182, ENTPD3, NDRG1, PRKCE, TBC1D22A, NPHS1, PHGDH, SEMA4C, DPP9, RAB10, WDR87, ZNF695, DYNLRB2, PIK3AP1, RRH, CA2, ATP6V1G2, NAE1, CASKIN2, SGSM2, DNAJC2, IP6K3, GPR83, UBASH3B, ARPC5, LNPEP, ARRB2, SPATA13, LCAT, CSE1L, JPH1, PIN1, EXT2, GSPT1, PRKAA1, TRNP1, BAMBI, DCUN1D1, ITPR2, NUDT10, RAP1GAP, USP42, NFIB, CNPY3, AAK1, NINJ1, FXYD6, GLCCI1, INO80D, LRTM1, HHIP, PDZD7, CDK16, CD44, IQCK, AMZ2, KCNK7, SURF6, ZIC5, VSTM2L, VAMP8, AVPI1, EPHA10, IL18, ADAMTS8, PLEK, STARD8, GABRG3, ZNRF3, UBAC1, UBE2O, NUF2, PTPRN2, PPARGC1A, SYT10, MORN5, CHMP7, ZSWIM3, AGAP1, GPR176, NCEH1, NCAPD3, TMTC3, SCAF1, ZNF816, DOC2B, ACBD5, SYDE1, TXNIP, FBXL19, PGM2L1, RGS7BP, TMEM9B, SEC14L2, ITGB1, ST7L, FIP1L1, CMTM3, FAM184B, LIMK1, SCG3, IFT80, HIVEP1, AMFR, ADAM28, NFASC, NUB1, EFNA5, CHMP4A, NPY1R, GPD1L, TSPAN13, CLIP3, GPATCH2, NFE2L1, APC2, SH2D5, ERBB2, EIF3J, PPM1H, USF2, CNIH2, EXOSC4, TRAPPC1, ITGA7, FAM181A, RNF13, GCNT2, HNRNPA2B1, GSK3A, SLC5A2, FITM2, MT1G, HMOX2, GNAQ, DSG2, DRC10, CKAP2, BLOC1S3, PADI2, BMF, SCAI, RALB, RNF128, CD9, PARVB, GMNN, DNAJB2, LYPD6B, PCMTD1, SMS, ADAM12, SF1, CYP19A1, ORC3, ACTMAP, TRIM22, PXDN, GBA1, POLL, NCOA4, TMEM132B, PPP4C, IPMK, SLC45A1, WDR37, PTMS, WDR77, THAP9, SNAP23, TFIP11, COL8A1, DNAJC5, COPS7A, GRB2, GALM, CGNL1, PJA2, LGALS9, WDR19, WNK2, UPF1, FADS3, GALNT3, TANC2, ZNF143, NETO1, TTPAL, GORASP2, TIPRL, MYBBP1A, MOCS2, DNAJB12, ENGASE, PDZD9, CENPK, CIMAP1B, SERPINE2, DEMA1, FOXG1, SLC12A8, NEXN, SLC12A7, CRISPLD2, CALR, PLCE1, MMP21, MYPOP, LMBRD1, COBL, PRR11, LTAP1, BCAR3, BEST4, SNX29, CRMP1, EMX1, GLB1L3, SRR, FAM151A, TMBIM4, OSBPL9, TOB2, HCRT, PARP15, PRSS48, SORCS3, BHLHE41, TARDBP, OTUD6B, PLAT, SH3YL1, RSRC2, DBNDD1, INA, GSTO2, WWC1, INPP5E, APPL2, RFX5, NFKBIE, KCNMA1, STAB1, ICAM1, NEDD9, UROD, RYK, CAP2, ARHGEF40, CCBE1, IL2RA, FAM120B, SLC12A5, XRCC6, SNRNP200, DGKI, ZNF48, ZNF709, C19orf47, TMEM47, ZDHHC2, DNAJC10, SIGIRR, ANXA4, CNNM1, ZNF57, SETBP1, USP5, ALKBH3, HIF1AN, ZNF205, SLC26A8, USP11, MAP2, ILF3, ENSA, ANKRD27, RND2, ADAMTS1, GIPC1, SPAG8, UNC13D, SLC48A1, RNF175, NUP214, JMJD1C, AP1AR, HOMER2, CEACAM19, PDGFA, TRPV4, PIP4K2C, AP4M1, FBXO34, MYC, SHISA6, PASK, CD82, AANAT, APH1A, RAB15, TTC13, TGIF2, LY6H, CHRM5, C3, SIPA1L1, LRCH4, GZF1, DBH, ACER3, TSC22D1, HOOK1, HRAS, NT5C, GPR22, FOXF2, ABLIM1, MND1, SH3TC1, PRNP, UNC119, STX4, TTPA, ZNF665, EPB41, PALM, SOCS3, KIF1C, CRIM1, ATP6V0A1, ZNF385B, PCSK6, NUP62, PPM1M, LRRC25, PRSS27, NIN, GNA15, MBOAT1, NDST4, MXRA8, RPRML, RASSF2, C22orf31, PLA2G4A, FUT8, DZIP1L, FES, PLD2, PPP6R2, KIF3B, ZNF148, ADORA3, MRTO4, TIMP3, FGFR3, RP1, TAS2R14, DACH1, MON2, SLC41A2, POU2F2, C19orf44, CELA2B, BCAN, SPNS2, SDC2, MCM5, ARHGEF16, SRSF5, SOCS5, KLHL12, DBNDD2, LRRC8A, PTK2, PPID, ATF7IP, STEAP2, HSD17B14, GLI2, FOXO1, PPP1R15B, FSIP1, CAPN1, SP2, SLC6A11, KLHL3, MED20, KCNH2, PPFIA4, PSMG3, TMEM44, CARHSP1, DDB2, KBTBD12, ZNF707, ARHGEF17, SEPHS1, RDM1, MAP4K2, ING1, FAU, TGFBR2, EIF2AK4, APTX, TBL1X, PPP1R13B, CC2D1A, MMP28, P2RX7, SRCIN1, FAM117A, TRA2A, PTP4A2, TMEM50B, MICAL3, ZC3H4, AIF1L, OGFR, PRKCZ, SPOCK2, USP20, GRIK4, STK24, AUTS2, IL1B, PTPRA, DNHD1, CYP1B1, CDKN1A, NTNG2, KCNK12, LRRC3B, PBX1, CYP4Z1, TAP2, ZNF557, MED11, LRRC40, PTPRT, HYI, RLF, SRP72, SLC2A14, CARD11, PAK6, LIMA1, MYO1E, ABHD12, HRK, PTAR1, MADCAM1, PPP2R5C, SERPINF1, SPATA22, RCBTB2, JAG1, ZNF777, REDIC1, BHMT, ANKRD52, FDFT1, C1R, GLIPR2, FGFR1OP2, KIF22, STRAP, AHSA1, CEP170, RBM5, SLC39A14, ABCA7, LST1, OTUB1, FIGNL1, EID2, SRPK3, HECTD2, PLCD1, ADAMTS5, MAP3K8, AMOTL2, AMH, MKRN3, LGR4, RFX3, RNF111, ROBO2, TOM1L1, CUX2, ZNF619, OXTR, ADD2, EHBP1L1, TSPAN9, MAP7, EXOC7, NDE1, KLHL1, POLR2C, IRF3, PIGF, ADIPOR2, DRD2, ABCA1, FEM1B, TET3, GULP1, SGSM3, PLEKHH1, POLR1C, LSM11, LHFPL4, APC, TMEM17, DACT1, DOCK5, SVOPL, PLSCR2, FBXL15, OLFML2B, ANKRD11, PSMD13, B4GALNT4, ANTXR1, BZW2, ZKSCAN3, RNF212, USP47, PLS3, LRRC28, UGCG, GPSM1, UROS, ZGPAT, HGF, FSD2, KSR1, ANO1, FICD, PLA2G15, ARHGAP25, LIG1, PITPNA, CAB39, PHLPP1, TTC27, ELAVL3, ZMAT4, ITGA3, MAP3K6, ITGB5, ZNF692, ACTR6, CATSPERB, EIF3I, SHC2, RAD54L, SLK, PABPC1L2B, SIDT2, TLL1, NPAS3, TTC8, PAFAH1B3, ARF3, AP2M1, MFAP3, ITGB3, HNRNPU, C3orf18, ELAVL1, NBL1, SOBP, CSMD1, STRADB, TGM1, SIRT6, BRF1, MOG, ZIM2, POP5, HPCA, TLE4, DCTN3, IGLON5, FBXL7, LARP7, TPMT, WIPF2, FAM114A1, ASB15, TULP2, TRPM1, VAV3, C20orf203, TRIM16, CD300A, NSF, ABCC10, CLK3, ETS2, OLR1, SUSD3, EEF2K, LNX2, TBL3, MAP6, RAB4B, PLD1, VEPH1, NEK2, WNK1, RNF144B, GTF2I, MGAT3, GPR35, FAM131A, ZNF230, SEC61A2, DRC2, PRKAR1A, FOXN3, FBXW7, CCDC43, CAPZA2, TP53INP1, FGF11, CMYA5, PRDM11, NAV2, GNAS, ASRGL1, SYNRG, TP53RK, PEAK1, ZIC2, FOXO4, PTGIS, KHDRBS1, AKT3, CCNY, SEMA4B, SUSD5, PCGF2, CHURC1, RSBN1, FABP7, MTMR12, NBEA, STAT6, ZDHHC3, CCDC88C, PTDSS2, PCNP, NPHP3, PTCH1, RBM26, OTUD1, SVOP, ARHGAP1, NIPAL3, RSAD2, UBXN1, AIDA, DNAJC14, MDC1, SRRM5, SYNC, TBC1D10A, RAB3B, RPE, SYDE2, UBQLN4, CNOT7, CAMK4, MAP3K10, NPY5R, MAST1, MPPED1, JMJD6, DENND4A, STX16, SEC22C, GABBR1, UBE2J1, PDE3B, TRAF3IP3, NAGLU, ABI1, CLSTN3, CASP5, ATF7, GGA2, KHSRP, NEK6, BEGAIN, AK7, HBQ1, MID1, LMTK2, HAUS8, TRIM36, SEMA7A, GANAB, SYT5, ATXN1, ADAM33, ATL1, LRPAP1, MX2, MAP2K1, MED1, PCSK2, ATF5, CX3CL1, HTR2A, NNMT, HDAC3, SLC38A2, PIWIL1, CHST10, PIGH, PIP5K1A, ORAI1, LRRC45, CHGA, SIRAL1, ZC3HC1, ELOVL1, SGTB, MAP6D1, SPEF2, FHAD1, TRHDE, LILRB2, TMED9, FMNL3, RANBP1, FEZF2, CCT5, GNB3, PEX7, HTRA1, OLFML2A, LRRC4, EPN1, TTC9B, POU3F3, MCM6, MCTP1, RBP1, ZSCAN5A, FSCN3, EYS, ZNF678, PBX4, GRHL1, PLEKHA2, WAC, MAPK8IP2, EIF3B, ZNF589, MARK1, KCNA5, IFRD1, DLX6, ABCC5, EYA2, PWWP2B, LHFPL5, HPCAL1, TMEM59L, CLASP2, FYCO1, TAF6, VEGFB, BHLHE22, KCTD5, CDK20, SMARCE1, HS6ST2, AFF3, CKAP2L, ARPP19, BANK1, CDH13, PRTFDC1, PNMA1, KCP, PDE1C, NEGR1, TMEM181, CARM1, TUFT1, PARP4, ELN, KCTD18, ATE1, CYTH4, C11orf87, ZNF212, ROCK2, KDELR1, ABL1, SAMD10, MIIP, COL10A1, ZBTB7C, SCMH1, ST6GALNAC5, B3GAT2, IL17RA, HECW1, GPATCH4, PLK2, RCCD1, IL16, KCNJ11, LRRC41, PPIL4, YIPF5, SLC9A8, GPLD1, ACVR1C, TMCO4, MBD4, PPP1R3G, DUSP12, ADCYAP1, SETD6, TAPBPL, ARHGAP30, GIPR, DCAF16, ACTR1A, S1PR3, ZNF486, BAZ1A, GMPR, CMTM6, DNAJC1, GPAA1, PTCHD1, SNX33, CDC42BPA, USP35, LRSAM1, FAR1, KCTD6, KCNMB4, TMEM196, TSPYL1, DDHD2, CDKL5, GSTM3, JAZF1, RNH1, GPR68, DGCR6L, ANAPC5, IFT20, LGALS3BP, MAN1B1, SPOCK3, RTKN2, NLRC5, SNX16, TMIE, TNFAIP3, SH3BP5, RNASEH2B, TFCP2L1, PTGR1, ALG9, B4GALT4, CPNE6, LRRC55, AKR1C1, LPCAT1, ARAP2, MYLK, MKRN1, HEATR4, NEBL, ZNF529, ASPH, HTATSF1, TCFL5, NIPAL1, IGF2BP3, IGFBP5, RASD1, HMGCR, SRXN1, VPS13A, CRTC1, GRP, TAC4, ENOX2, REEP5, SULF2, THADA, TSSC4, COL24A1, IL17RD, MDGA2, CD55, SIAH1, SMARCA4, LYPD6, ARPC1A, SHKBP1, POGK, KCNS2, GHDC, PHRF1, AKTIP, MANSC1, WFDC10B, OCM, BEND7, LZTFL1, RHPN2, LMAN2, BCL11A, SORCS2, CTBP2, RNF4, HMBS, KCNC2, UBE2A, FAM163B, SAMHD1, SORD, CEP57, MKNK1, GTF2H3, CARNS1, IL1RAPL1, TSC2, VPS28, CLASRP, DHDDS, NME5, STX10, OPRK1, HDAC11, RFC2, PLEKHA6, SH2D4A, CORO7, RS1, UGGT1, CABP4, CLDN14, MYO9B, BRI3BP, RPN1, SOX21, NAV3, RXRB, EGLN2, CSRNP2, PLA2G6, ZBTB48, NRSN1, LRRFIP2, HMG20A, PIM1, NUTF2, MDM4, NFKBIB, TRAF7, SESN3, SNX5, FGF1, ABCG8, MAD2L1BP, E2F3, ERCC3, RAB11A, CCT3, TEKT5, RTN1, RNF220, RNF40, GRM3, ACTN4, COPZ1, KCNIP4, CDK2AP1, NTN1, KDM5A, EIF4B, GOT1, GLRX3, PNCK, KIFAP3, FGF20, RNF130, APP, VOPP1, MAF1, GNAI1, ZNF382, CAPS, TLR8, VSIG10, GORASP1, MFSD6, LPP, PLXNA1, SGPP1, PPL, S100A13, CCDC117, TEX101, KIF21A, ZNF320, MST1R, SYT17, PKD2L2, TTLL12, FAN1, LRP2BP, ATP6V0A4, TTC5, ENDOU, SLC41A3, PCYOX1L, TNRC18, INTS1, SMYD4, ECE2, NLK, TBX2, PCDH20, PEX14, TNFRSF6B, BLOC1S2, CCDC15, CHRNE, IFNAR1, RBX1, ZNF467, FBXL12, RAB11FIP1, ZNF326, KRT17, ST3GAL4, TMEM213, ZFP36, INTS5, SNTB2, RASSF4, NKAIN3, TTLL9, MAP2K5, ZNF423, AGAP2, MTDH, PACS2, HAUS3, ZNF580, CDK17, IQUB, SHOC2, LMNA, APLNR, GMEB1, PPP2CA, ATP6V1C2, TMEM86B, MCM9, MATN4, DNAJB11, SLCO1C1, HES4, POLDIP3, LHX2, ZBTB7B, UIMC1, NFKBID, ZNF581, ETNK2, ZSCAN12, XPA, HSD11B1L, SERTAD4, VANGL2, S100A16, TMEM145, SPCS1, CCNC, VAX2, PGAM2, EHMT2, SPARCL1, GPR37, ZNF846, CADPS2, GFPT2, POP1, ZNF671, TMEM221, PLEKHM2, ARHGAP20, FZD4, ITPRIPL2, PGPEP1, CAPN9, SPTBN5, DIRAS2, MXI1, PCDHGB4, ADAP2, CAND2, WSB1, PLCB3, ATOX1, SYNJ2, SENP6, RINT1, TFAP2C, WRNIP1, ERCC1, DBN1, EPB41L1, CD58, DNAH11, SPATA2L, EPHB1, MEGF10, WDR26, PIP4K2A, RERE, GABRD, DFFB, RXRG, SLC44A2, THOC1, LHPP, UCKL1, TOP6BL, MAN2A1, TP53BP2, ZWILCH, ATP1B3, PLD3, DNALI1, TXNDC11, SDCCAG8, TPX2, IRF5, LZTS1, KLHDC4, TLK2, FAM177B, TESC, TTC23, SLC38A10, RPUSD2, METTL1, ANKRD26, FAF2, BUD31, ATP1A3, PAQR6, UBE2B, PEX26, EPHA4, LARP1, TSSK3, B4GALNT3, BEND5, SHC1, TP53TG5, DISP1, AP2A2, SLC1A1, IFT140, TNNT2, SYT9, SLC35B4, CA7, NHSL1, MCAM, LENG8, USH1C, SMC6, DLEC1, APBB2, CPSF7, IL17D, ESR2, ADAMTS6, PCGF6, HRH2, LSM7, USP38, PRKD3, ALG14, CIC, NFATC4, UBOX5, MYO15B, GMFG, FBXW5, UBAC2, BAG5, LY75, SSTR2, HNRNPA0, MAP3K9, CD40, DDX47, APPBP2, ACVR1B, PTTG1IP, PDE4B, AHI1, CHIT1, CDHR3, CDH6, XAB2, SHISA9, TRIM45, KANK1, AMPH, S100A14, LPAR6, RAB6C, GOLM1, MMP14, KLF11, CSF1, GLI1, ACTR2, ATF3, DRC11, ANAPC1, PLIN3, SPECC1, EPB41L4B, ALG1, ATP6V1H, DEAF1, CYFIP1, TRIM44, S100A11, RAB33A, DPH2, HAAO, RNF214, SLC7A11, NUDT14, KCNK3, TGOLN2, ACOX2, FAM81A, IDO1, USP33, NFIC, UNC5B, HOOK2, PRR5L, AKIRIN2, CDK3, DPF2, SOX18, TMEM67, OSBPL5, ARRDC5, HSPH1, ZFYVE19, OSR1, CNTN5, MYL6, GRAMD4, NPNT, NTSR2, RTN2, RYR3, L1CAM, DRC5, HSPBP1, FLVCR2, METRN, TRIP13, TMEM42, NOX5, ACOX1, ATRNL1, PTBP2, CACNA1D, MGA, CKS2, ANGPTL2, ZNF232, FGL1, MYCN, ENO2, CDC14B, UBE2QL1, LCORL, PCMTD2, ZNF488, UQCC6, BOD1, RABAC1, ADAMTS18, KCND3, GCNT4, HUNK, SSH2, SCN1A, PLXNB1, NSFL1C, THOP1, HOMER3, DNAJC6, KLHL18, NRXN2, TCF7L1, GRK4, PLEKHM1, MAP1LC3B2, SIRAL2, TGFBR1, POP4, ABCB4, ANKRD39, CATSPERG, ARSG, MRC2, LRRC27, LMO2, LCN15, TNR, ZNF283, GABRB1, HEBP2, LRRC8B, LRRN3, CTNNA2, TMIGD2, NBPF10, FKRP, TCTN3, LRIG1, DDHD1, LPAR1, UNC93B1, SLC6A16, AP2B1, ZNF609, CHKA, CYP26B1, TMEM120B, AQP9, NTRK1, MPRIP, C5orf34, FLOT2, CSMD3, TLE1, WWP2, DHRS3, LMO7, CRELD1, HERPUD1, NAA15, LRIG3, FBXO6, NEURL1B, COL9A3, GAL3ST4, ARMC6, CTDSPL, HHATL, RIC8A, EFTUD2, DERA, GMPR2, KBTBD8, CDK14, KDM4D, NEDD1, AKR1E2, MOAP1, SLFN5, ASPHD2, NFAM1, ADAT1, SERTAD2, RUSC1, PCLO, RASGRP3, TAF2, INPP5J, FANCA, WRAP53, CCT7, PTPRO, EPHB2, ARHGAP33, ATAD3C, HRH3, DGKD, DPH1, DCAF12, PDE1A, SETDB1, PCDHA10, SLC38A12, ADAMTS13, LRRC14, BTG1, RALGPS2, SRGN, RAVER2, ZNF564, LIMCH1, TMEM106C, SLC2A10, EXT1, RIMS2, STARD10, BRCA2, CIDEA, NIPAL2, COMMD5, PCSK4, TMEM219, PACSIN1, GGNBP2, TMED3, PCBP2, ZNF544, SYT13, UBE2S, PCDHB6, DRC12, MEIS3, CYTH1, ACHE, KIAA1671, PROCA1, UTP14A, FAM91A1, MLX, ANAPC11, ELF2, UNC80, NEK3, POU5F1, ACOX3, IRS2, MPG, HEATR3, RHBDD2, ZNF200, ICAM3, PDXP, VWA5B2, CHAF1A, GPR26, CDH12, DUSP14, MTSS1, ST6GAL1, ASTN2, GPR156, IL1RAPL2, KIF24, ZNF324B, VTI1B, NCS1, SLC15A5, SCRG1, SYT1, RBM38, PTH1R, RHBDF2, REST, GTF2F2, RAB6B, GPR108, RAP2B, SNTG1, STK32C, ZNF420, SUGT1, TMEM107, MLST8, PNPLA6, ARAP3, GMFB, REV3L, PSMC4, ARIH2, VPS53, MAPRE3, HDAC7, FBXO21, DUSP7, ACSBG1, FZD8, VPS37C, STX11, CLN8, GAB3, BARX2, SLC4A10, CDK6, PFKM, MORN3, RHOG, NAPEPLD, PRKAG1, NCAM1, GABRB3, NTAN1, SLC7A2, PITPNM1, TXNDC16, PPP1R1B, OSBP2, TCHP, PMS2, SETX, ATP11C, AJAP1, DDX55, EEF1A2, ST6GALNAC6, ZNF652, SETD7, LARP6, RNPS1, SLC9A5, AGBL1, DPY19L3, MAL, GNG2, PDIA2, LIMD1, SLC4A1AP, MLXIPL, PYCARD, CFAP263, IPO5, PCDHGA7, ALDH1A2, CRTAC1, PRC1, ZC3HAV1, EIF2S3, NKAIN1, MC1R, GPATCH8, PRPF6, ANXA5, CDC37, WNT2B, GLRB, TAB2, SH3BP5L, REEP1, N4BP3, AGGF1, MLLT10, LRRC4C, TIPE3, CCDC28B, IAH1, RAB1A, FERMT1, CNN2, ACTR3C, DMRT2, FAM131B, DOCK3, TMEM26, CDADC1, ZNF691, ETV6, SLC45A4, GGA1, DSCAML1, HFE, IL7, BOC, CDK7, BRF2, MSN, ZSCAN30, DMXL2, CNTN3, TTLL11, NOP58, LRRC2, STK11IP, CTCF, DSC2, SMARCB1, TFCP2, ABHD2, SLC38A7, ZFAND2B, PRPF38B, PDGFRL, GBP7, ARHGEF6, DNAJB13, KLHL10, MNAT1, UBFD1, JARID2, TRAPPC6B, NXF1, ARL6IP5, HSPB3, KIAA0513, BEND6, TMEM134, S100A1, SYT6, LRFN5, KCNQ2, ROM1, CNN3, TTYH1, THSD1, ULK3, TRIM62, RWDD1, CHST8, LTA4H, RILPL2, CACNG1, ANKRD16, LMF2, ZNF778, DNMT1, ZNF215, QPRT, ARCN1, LAMB3, CGRRF1, ATG9B, TANK, SIK3, KIRREL3, RNF213, OR2T11, ACBD7, UGT8, SERINC5, ESR1, FNDC4, RUNX1T1, CYP2E1, CCNYL1, GSTM4, FOXM1, CHST11, STX1A, EML4, BLTP3B, P2RY6, EIF2A, SMOC1, CACNG3, JPH4, WNT3, AGAP3, CXCL14, ICA1, TBKBP1, RNF180, AHSG, SOX17, TMEM125, MANEAL, ADCY5, PRRX1, SLA, MAP1S, CD37, ENG, CARD9, STRBP, PXDNL, SLC4A3, SPINK2, PTGR2, ABHD3, SPDYE1, FAM107A, GLT1D1, FOXK1, DEF6, ZNG1B, EPB41L3, ALDH1A3, PALM3, ENO1, SPSB3, PRPF40B, NRIP3, CPLX1, UBE2G2, FAM3C, SF3A3, TICAM2, SLC45A3, B3GAT3, PSMB2, TSC1, CHST12, VASP, CEP97, CAV1, SPAG7, PDCD4, RAC1, CCDC157, ANO3, REXO4, PXT1, SOX5, EGF, RBM47, CPN1, BTG3, KIF2C, DNAH5, DNM1, C2CD2, CCND2, CMKLR1, PPP1CB, ATP6V0E1, RAD9B, CACNG2, CA10, CHKB, LIN7B, FAM161A, CCDC149, ASCL2, ANKLE1, SUGP2, RTN4, RASL12, ANKRD33B, IL4I1, C1orf174, SLC16A10, FILIP1, FOLR2, UBXN2B, GFOD1, STMN2, PGM2, GPNMB, RARRES2, POFUT2, ZC3H14, ATP8A1, FMN2, LPIN2, CCNL2, TNFSF14, FKBP2, LMTK1, TRMT2A, PIK3CD, SCN3B, NF2, CCDC85B, STK35, PLCXD3, PSME4, CD163L1, ZCCHC2, RABGGTA, CLEC16A, RAI2, TNFRSF19, SUMO1, AGPAT3, ZNF500, ABCC2, A2ML1, DACT3, TRPM6, NRCAM, NAA40, ARK2C, CASP2, S100PBP, TSNARE1, PPP2R5E, SNTG2, NQO2, CHD4, SFMBT2, LHFPL1, ATP13A3, PCMT1, WNT7A, ZFHX3, ZBED5, PI4KB, C1QTNF4, RAD54B, BCAS1, ZNG1A, PARP8, WDR12, RGL1, TRPS1, CYP2J2, LOXHD1, MTRR, MTF2, DAPK3, ZNF217, SORBS1, FNDC3B, GNG3, ZNF165, DDX42, CD46, C3orf70, IKZF4, RAP2A, CCDC28A, DERL1, UCK2, ITGB8, EBF4, PGP, TUBG2, CLIP1, PKD1, APOC2, RASSF3, RHOD, PDGFB, IGSF9B, TNRC6A, PIGM, TBC1D1, PNO1, POFUT1, KIAA1549, SLC35D2, ARMC2, LPCAT2, QTGAL, RGS10, ELAVL2, TSHZ3, HOMER1, CHL1, KLKB1, ATP2A3, MOBP, KCNN2, LANCL1, EFHB, RSPO2, TMEM203, RNF135, PMM1, LNX1, ZNF554, PPP1R3A, IPPK, TOE1, CCT8, ZNF133, CDH22, PLEKHG5, TLR10, TNFRSF18, BMAL1, NGFR, YBX2, TRIM8, PPARD, TOP3B, TNFRSF1B, YKT6, PCDHGA1, PLXND1, NME2, ANKDD1A, HCST, BNIP1, TRIM29, GNA13, KY, SAR1A, C1D, JTB, PPP5C, GSTO1, GCH1, TMEM9, PLA2R1, AGTPBP1, MGAT4A, NFATC2, POR, PSTPIP2, AKAP12, LINGO1, PODXL, COL25A1, HNRNPUL2, HSPB8, TWIST2, RNF44, TRIM32, ELF4, RTKN, MKX, PCDHGA10, ASTN1, MSL1, MAPT, PPP2R2B, PRICKLE1, PLOD1, CDH23, LRIG2, SHMT1, SLC27A1, COPS7B, CLSTN1, DPH3, MSL2, COLEC11, TRIM46, C12orf42, MTMR3, CAMKK2, SCN7A, LSM6, ARFGAP2, KCNMB1, LGALS4, MAPK7, PHYHD1, REN, SERPINI1, ANKRD46
